Paper: PMC10719284
Gene lists read by software from the paper's tables and supplementary files (Rummagene). Names were converted to human gene symbols, whatever the organism studied; row order is not kept.

Column: 41598_2023_Article_48925.nxml--Hub_genes
Caption: II, Takara Bio, Japan and 125 nM each of forward and reverse primers (Table **6**)  List of primers used for gene expression studies and RNA quality control. The primers PRM1 and GPX4, PTPRC, CDH1 and KIT were used as quality control to check DNA, leukocytes, germ cell and epithelial cell contamination, respectively in the isolated RNA. GAPDHS was used as a housekeeping gene and the other primers were used for gene expression studiesPRM1GPX4PTPRCCDH1KITGAPDHSMCL1MAPK3SLC9A1JAK3RPS18RPL36ALRSRC1EIF5AEXT2RPLP0RPS28ACTBRPS27A
Genes (10): RPS27A, RPL36AL, MCL1, RPS28, RPS18, JAK3, RPLP0, EIF5A, MAPK3, SLC9A1

Column: 41598_2023_Article_48925.nxml--Gene_name
Genes (19): RPS28, PRM1, RPLP0, CDH1, SLC9A1, EIF5A, KIT, MCL1, MAPK3, GAPDHS, EXT2, RPL36AL, ACTB, GPX4, JAK3, PTPRC, RPS18, RSRC1, RPS27A
